Source: Rummagene, which extracts columns of genes from supplementary tables. Genes are given as human symbols even where the study used another organism, and not in the table's order.

Genes (8): UQCRB, UQCC3, BCS1L, CYC1, UQCRC2, TTC19, UQCRQ, UQCC2
Column: fgene-06-00134.nxml--Protein
Caption: Table **1**  Summary of the proteins encoded in the nuclear genome in which mutations have been associated to Mitochondrial Complex III DeficiencyStructural subunitsUQCRBUQCRQUQCRC2CYC1Accessory factorsTTC19BCS1LLYRM7/MZM1LUQCC2UQCC3

Paper: PMC4391031
